Source: Rummagene, which extracts columns of genes from supplementary tables. Genes are given as human symbols even where the study used another organism, and not in the table's order.

Genes (20): CDT1 TSC22D3 UBA7 BAG2 RFC2 PRR3 DNAJC12 AKAP13 PPIH CHEK1 POGLUT2 KLF6 SLC16A1 NR2F2 SATB2 E2F6 PPAT NDUFAF4 KLF2 PSPH
Column: bjh0135-0520.nxml--Gene_symbol
Caption: **Table I**  Top 24 differentially expressed genes in cell lines (K562, NB4, HL60) compared with clinical samples (CML, APL, AML M5)IMP-3NR2F2DNAJC12PSPHKLF2PPATCOPEBPPIHCHEK1LOC113251SATB2C6orf66DSIPIKDELC1RFC2BAG2Spc25UBE1LPRR3CDT1AKAP13SLC16A1E2F6HRMT1L3

Paper: PMC1654200
